Paper: PMC7801086
Source: Rummagene, which extracts columns of genes from supplementary tables. Genes are given as human symbols even where the study used another organism, and not in the table's order.

Column: BMRI2021-2769689.nxml--Types
Caption: of its CNV events, and the frequency of the “reader” gene IGF2BP3 was 52.1% (**Table 2**)  Different CNV patterns occur in CM patientsWritersMETTL14WTAPKIAA1429RBM15ZC3H13ReadersYTHDC2YTHDF3YTHDF1YTHDF2HNRNPCIGF2BP1IGF2BP2IGF2BP3ErasersALKBH5Total
Genes (14): ALKBH5, HNRNPC, IGF2BP1, IGF2BP2, IGF2BP3, METTL14, RBM15, VIRMA, WTAP, YTHDC2, YTHDF1, YTHDF2, YTHDF3, ZC3H13
